Paper: PMC2459201
Gene lists read by software from the paper's tables and supplementary files (Rummagene). Names were converted to human gene symbols, whatever the organism studied; row order is not kept.

Column: 1755-8794-1-29.nxml--GENE
Caption: 0,01. The complete list of all pair-wise comparisons performed is presented in additional file **3**  List of differentially expressed genes that best distinguish TNF-resistant cells (HPV18) from TNF-sensitive cells (PHK and HPV16), in normal culture conditions or upon treatment with TNF for 3 hoursGENEABCE1ACBD5ALDH3A2APG12LAPPBP1ARF4LBCLAF1BOCCCNA2CDCA2CDK2AP1CPSF3CYP1B1DEKFAM31CFLJ20105GALNAC4S-6STH105E3HLCSJPH3KIAA0795KIAA1023KIF1BKLK7LCN2LOC151242Lrp2bpMAPRE1MBD2MGC35048MRPS6MYO5BNMES1NPR2ODC1PI3PROS1PTP4A1RRAGARUTBC3S100PSDCBPSFRP1SLC35B3STAF65 (gamma)THBS1VMP1YME1L1
Genes (33): AKAP1 BTG2 C3 CCL20 CD44 CLCA4 COXFA4L3 FMNL3 FNDC3B GFPT2 HLA-F IL36G INHBA KIFBP LAP3 MARCKS MGAT4B MMP9 NFKBIA OAS1 PLAU RFX5 RIPK2 RSAD2 SASH1 SDCBP SDR16C5 SEC24A SERPINB2 SF3B4 SOD2 TMSB4X VMP1

Column: 1755-8794-1-29.nxml--Unnamed_0
Genes (42): ABCE1 ACBD5 ALDH3A2 ANKRD37 ARL4D ATG12 BCLAF1 BOC CCNA2 CDCA2 CDK2AP1 CHST15 COXFA4L3 CPSF3 CYP1B1 DEK DENND1C HLCS JPH3 KIF1B KLK7 LCN2 MAPRE1 MBD2 MRPS6 MYO5B NAE1 NPR2 NSDHL ODC1 PI3 PROS1 PTP4A1 RRAGA S100P SDCBP SFRP1 SGSM3 SLC35B3 THBS1 VMP1 YME1L1
